Paper: PMC12139502
Source: Rummagene, which extracts columns of genes from supplementary tables. Genes are given as human symbols even where the study used another organism, and not in the table's order.

Column: mmc5.xlsx-Sheet2_Figure_6F-Symbol
Genes (26): KRT7, RNPEP, PECAM1, CAMK2D, LGALS1, LDHB, DPYSL3, ACADM, SOD2, EGFR, KRT19, APOC3, ACTA2, APOA2, CD59, ICAM1, SPARC, SP100, CDH6, CAMK2A, ACTA1, ERBB2, CTSB, TH, ITGAV, CRYAB
